Paper: PMC9868407
Source: Rummagene, which extracts columns of genes from supplementary tables. Genes are given as human symbols even where the study used another organism, and not in the table's order.

Column: Table_1.DOCX-1-Gene
Caption: of ADAMTS17 (NM_139057.4). The detailed result of whole exome sequencing was provided in the **Supplementary Tables 1**  Click here for additional data file
Genes (53): AMPD3 BLTP1 C3 CACNA1F CACNA1S CACNA2D4 CEP290 CEP55 COL18A1 DCHS1 DDX11 ETFB FAM20C FANCI GNAT1 GRHPR HADHA HNF1B IFITM5 KCNK18 LAMA2 LYST MFAP5 MYO7A NOTCH2 PBX1 PCLO PDE6B PIEZO1 PKD1 PLEC POLG PRDM16 PRF1 PTPN14 RAB3GAP2 RFX6 RLIM RNF216 ROBO3 RORA SC5D SDHA SMARCA2 SOS2 SYNE1 TBX6 TCF20 THBS2 TOPORS TSC2 VPS11 VWA3B
